Paper: PMC7883706
Source: Rummagene, which extracts columns of genes from supplementary tables. Genes are given as human symbols even where the study used another organism, and not in the table's order.

Column: mmc6.xlsx-PersonMat_Goblet_cells_Positive-gene
Caption: Multimedia component 6
Genes (1440): BORCS8-MEF2B, SERPINA11, SLC26A1, TEX15, TJP3, RTCB, TPTE, LCN2, MTM1, SMIM33, SLCO2B1, ERAP1, DNAH17, LY6G5C, ZNF423, ZNF676, FREY1, CMPK1, THAP9, ST6GALNAC6, NTM, ITM2B, IGSF5, KBTBD12, MUC2, FMOD, MT-ND4L, SPOCK1, INMT, HRNR, GRID2IP, JAK2, ART4, ARHGAP15, PLCG2, BCAR3, CASTOR1, ARMC12, ANKRD53, P2RY13, CATSPERD, CPED1, UTF1, PSG5, VSIG8, SH3BP5L, ROBO3, CCDC62, SNTG2, S1PR4, SASS6, ASB4, EPHA7, GSN, ECM2, TRAT1, BEAN1, TNFSF18, MYL12A, ZFYVE27, ZGRF1, FADS1, CFAP276, TAS1R3, BTK, INSL4, ZNF14, ALDH1A2, WDR31, VN1R2, MYH15, UBA7, ZNF239, EZR, ZNF697, PTGES3, TMEM59, EFCAB6, NAP1L3, CFAP95, FMNL3, ZNF517, KCNH3, GUCY2D, MMP12, DBNDD1, KRT18, KANK4, MON2, RXFP4, TFAP2E, CNTFR, SLC5A12, CLVS1, LTA, ITPRID1, MFAP3, CPZ, CNEP1R1, ME1, DYSF, SMPD3, ISL1, EPHA3, MAK, ODAPH, B4GALNT2, C5AR2, HPGDS, ZFR2, LIMS2, PON1, SERPINC1, ICAM2, SLC35A2, HTRA4, SCGN, ATP5F1C, ANGPT1, SLC4A1, C12orf60, GPLD1, TM6SF1, SLCO6A1, CNRIP1, ZFP30, TYW1B, CFD, CDC50A, SON, UGT8, SPDYE5, FAM234B, ZNF813, SFTA2, CCR4, TM9SF2, DPYS, ACP3, PSMB8, NCALD, CLDN19, IGSF11, NKAIN2, ZNF154, ELAPOR1, CCN5, COPB1, SLC16A7, UBB, RIPOR3, LYG1, GJC1, VASH2, TOR1B, RBM42, TMC3, FSCN2, BCKDHA, DPT, SORCS2, FZD4, C11orf16, DNAH12, TTC23, CD55, IGF2BP3, DNAJA1, SPINK9, RRAD, FUT3, USP49, NICN1, PCDHA12, ZNF671, H4C5, SYCP2, CORIN, HAS2, H3C11, SNRPB, NPIPB3, SPIN2A, ZNF410, ASTN2, CLEC4A, ENDOU, MMP19, CALHM5, HERC6, FGF11, SH2D2A, H2BC26, MYO18A, SPIN4, LHX5, FBXO24, MUC20, SCART1, PAPPA2, SRARP, KCNA1, INA, DIPK1A, C22orf23, TMEM268, XRN1, CASKIN1, VASN, PLCE1, PSMD2, NEFM, CD63, PLK5, RASA4B, CDHR2, PRR5L, SAXO4, SPATA2L, RUNDC3A, GNGT2, PCOLCE2, NPPC, CCL23, FBN2, MRPL38, C1QL1, AXIN2, SEC14L6, CASD1, LMAN1, CR2, UPK3B, CFB, MYO15A, ZNF486, LAPTM4A, GDPD2, DTHD1, KCTD7, CATIP, MYRFL, PDCD4, HIF3A, IRX4, GREM2, BGLAP, LRRC10B, TEKT5, AQP5, CYP4F8, TNS2, ASB11, WFDC12, GGT5, SEMA7A, CCDC61, HSPA12B, TTC21A, STAC3, RELB, NECTIN3, LRRC36, ZPBP2, EDC4, TRPM2, GBP2, NKX6-2, PLGLB2, INHA, ZNF737, FRMD5, CCDC190, GAL3ST2, SCGB2B2, HSP90AA1, ABCB4, ZNF432, APOBEC3H, ARF4, F3, GJB1, ACOXL, CCNB3, RFLNA, HACL1, AQP4, CCNI2, PPP1CB, SULT1E1, LYNX1-SLURP2, DDX56, GUCY1B1, ITGA7, TTN, PDIA3, RAB4B, ANKK1, CXCR5, INPP5B, ZNF251, VSIG2, SLC6A7, PCDHB9, OR5P3, CATSPERB, RASSF2, USP2, ANKHD1-EIF4EBP3, FOLH1, CHRNA7, MUC13, DGKG, ENTPD1, FLT4, NCAM1, DLX6, FCHO1, ZNF418, COL2A1, ARHGAP24, IFIT5, P2RX6, KLB, DRGX, MOV10L1, MKX, C2CD4A, PADI3, NOSTRIN, PCDHB8, COX8C, PJVK, MT-ND2, LOC102724971, CALY, CA5B, HMX1, UPK3A, SORBS1, CRNN, MROH7, AADACL2, WNK4, TRIP6, MED17, NECAP1, ZNF439, MAPT, FREM2, CHD5, CTSD, IL38, TMIE, ACY1, VPS13C, ARPC4-TTLL3, C1QTNF3, MT-CO3, GALR3, ALOX12B, KRTAP17-1, CDH24, ITGBL1, MDH1, AJM1, MFAP2, BDKRB2, LBHD1, ATP13A5, SGIP1, ACSL1, PPP1R36, NGFR, GAD1, MATCAP2, LCN1, HIGD2B, GNAT1, DPEP2, TLR7, CCDC136, SPNS2, SCGB2A2, P3H3, ZDHHC19, USHBP1, TSPAN1, BAAT, CD40LG, HGF, TLCD4-RWDD3, CKMT2, KBTBD8, WDCP, RAD52, CRYBB2, IL13RA2, MYH11, PRRX1, AHSG, GLS2, SRSF3, CHRM1, SLC10A1, TJP2, ST3GAL3, FANCM, AWAT1, TUBA8, POU5F1, SLC45A1, TMEM132B, CYP7B1, C9, C19orf84, SCNN1G, ZNF493, ACTR10, NOXRED1, C2CD5, FMO5, PLEKHG4B, KRT33B, SPATA13, MUC15, VIPR2, GJA10, KCNA7, ENPP4, GSTA3, CYP27A1, SEMA4F, MILR1, DNAH7, IL9R, DSTN, NKD2, LINGO2, LRP2, CD28, ANKRD34A, GPRC5D, SLC15A3, FKBPL, ARMS2, GLOD5, SLC35G5, ANKRD18B, ELF3, GPR132, ZBTB32, SNAP25, PXYLP1, CYP26A1, GARIN1A, HPCAL4, MERTK, SLC39A5, ZDBF2, CD177, IHO1, KRT19, PARP15, KRT79, WDR38, FUT9, ZNF460, CCDC154, FCRL4, GAL3ST1, CYP1A1, CHSY3, RNF225, BHMT, GSG1L, TTLL13, FXYD3, PVR, ATP13A4, VCX3B, GARIN2, TNFSF13, ATP1B2, SERPINA1, TECR, BZW1, CLSTN2, PRRT2, CPEB1, NAIP, TIPE1, KIT, ALDH1A1, CFAP210, NUDT4B, ERP44, TNFSF10, CD38, TCP11L2, PCDHGA8, ALG9, CAPNS2, CCDC142, GIMAP8, PPM1E, TMPRSS11F, H4C1, PCDHGB3, MUC7, TRIM31, VNN1, TIAM2, CABP4, H3C1, HOXD1, SLC25A18, P2RX1, HACE1, PCBP3, EIF2S3B, PTTG2, TMBIM6, ZCWPW2, APOL3, SPDYA, STYK1, NAT2, KCNJ13, SMG8, DRC3, NUP210L, AQP7, CDK5RAP3, PMFBP1, IFNE, ZNF850, TKTL1, TMEM144, PPM1J, TENM1, SLC34A3, KCNS1, PLCB4, GRIN3B, TMED7-TICAM2, CMTM2, TUT1, DPP4, HNF1A, DDX5, SLCO5A1, LRRC26, PNMA2, COX18, MS4A8, PRCD, NFE2, CACNA1I, SRSF7, NLGN4X, KLF15, AGR3, NOX4, CCBE1, KIAA1549, CNGB3, ZFP69B, UBC, ZNF470, PLIN4, FHIP1A, ITGB1BP2, LRPAP1, SPAG6, TTLL7, DDN, REG4, ADAMTS18, ZNF79, PGAP3, SCHIP1, ANAPC4, ZIK1, C14orf132, EPOP, PTGES3L, C1GALT1C1, GLRA2, CXCL12, H4C9, SRXN1, MCEMP1, HSD17B3, EVPLL, DKK2, RGS11, SEMA3G, MEDAG, SLC38A3, NCAN, AQP6, OTULINL, NPM1, CLIC2, MT-ND5, LY6G5B, ESR1, ANGPT2, TACR1, ENPP5, MFSD2B, ALG10, APOBEC3A, CLEC1A, LRRN4CL, NRXN1, FOXI2, COPE, ASAH1, RGS13, TM9SF3, MYLK4, NBPF4, NEUROD2, MT-ND4, ZNF41, TACSTD2, PSMA3, DOCK4, SMCO3, LRRC37A2, CDSN, KIF5C, DCST2, ENHO, TULP2, KRTAP4-11, KRT78, C11orf91, MYBPH, SLC12A7, SAMD4A, SCG5, KIAA0319, CLIP2, TTC13, SPDYE3, GPR63, KRT81, GATA2, SPRED3, C5orf46, ZNF385C, ZEB2, OSGIN1, FERMT2, GLRB, GYS2, ENTPD3, TREML2, GCOM1, AHNAK, SVOPL, ZNF660, CFAP92, ALPK3, AP3M2, MMP7, ESPL1, FRRS1L, ASIC4, CNKSR2, FOXF1, SLC16A6, C3, IFIH1, TP53TG5, SERPINI1, ZNF629, TSSK4, NPIPB13, RWDD3, LRRTM3, HLA-B, LST1, MPZ, PTH2R, LDB3, SHISAL2A, NIT2, OSM, TEK, TFPI2, MS4A7, ZNF763, MAP7D2, CCR6, NME9, GASK1B, SSX1, B4GAT1, SYT5, MT-ND1, SNX2, SLC9B1, TRIML2, ANXA3, WBP2NL, ACTMAP, ST18, ZNF334, DNAI4, NCBP2L, CEACAM7, STARD6, COPB2, LRRK2, A4GALT, SLC15A1, CD53, SERPINB1, BFSP1, CSNK1A1L, S1PR3, EPCAM, KHDC1L, SLC38A4, KCTD5, GRM2, RHOJ, SLC22A3, DLX3, PNMT, DOCK10, PSMD8, PHGR1, MEIOB, ZNF831, ZIC2, LOXL3, C10orf95, RAB43, FAM25G, SPOCK3, ACR, PIGR, TUBB4B, TMPRSS11E, DIRAS2, SRD5A2, CHST8, TBX3, PERP, LYVE1, DYNC2H1, NLRC4, PARVG, GPM6B, EFHD1, ADGRF5, CRISP2, CLXN, H4C15, TBC1D32, TREM1, TAL1, ZFP2, ECT2L, BBS1, CLEC18A, GALNT15, ENTPD8, PRDX1, GSDMD, PPDPFL, AGPAT4, RRM2, RPL27A, DPYSL4, RHBDL3, JCAD, BBS12, RAB3IL1, NOCT, PTP4A3, MLH3, NDRG4, TOP1MT, BPIFA2, SCML4, CDH12, CXCL17, ROR2, LMO7, GPR150, SERF1B, LSMEM2, CFTR, RBPMS2, NFKB2, MMP27, KIAA0408, MT-ATP8, NR2E3, SYT11, SLC16A12, IFNGR1, LAT2, HHIPL1, GUCA2B, PLD4, SPEM2, MT-ATP6, CTAGE4, CACNB2, HOXD8, IL40, WDR93, CCR1, SMOC1, ABCF2, CYBA, TMEM240, HES7, OPTN, RASGRP3, CYP3A7, TNFRSF11B, CYP2A13, PCDHGA9, PSMB1, LGALS3, KRT13, C1QB, ZNF81, ACHE, ATG7, CBLC, PTPN20, UFSP1, TDRKH, TRAF2, MYL12B, RASA3, SMCO2, AFF2, FOLR1, RGS20, MT-CYB, TMED6, ACTR8, BCHE, TUBB4A, FBLL1, RIGI, GHRL, CD244, CNTNAP2, SAMD11, ZSWIM3, TNC, ABCA13, CGREF1, CAPG, ATP6AP2, SLC25A3, CYP2C18, TBXA2R, ZSWIM5, SYT6, TUBA4A, ILDR2, KIFC2, HLA-A, RSPH14, MINDY4, SAXO1, ACADL, RASSF4, PYGL, SPRR3, GLUL, ADAMTSL3, CCDC180, SLC43A1, DOCK11, B2M, CRISP3, GRM4, MBOAT1, SMAD6, MT-ND3, CDRT4, SYCP3, SYP, SPTSSB, NEFH, PRPF8, ZNF510, SHISA3, GP9, ASPRV1, FOXD3, LGI3, C7orf25, ERICH3, KMO, BMPER, POLG2, LPO, MYO3A, TRPM8, MTMR8, ATP1A3, HEXA, TEX48, KCNJ11, TM4SF19, FGFBP2, ZGPAT, FUT6, SPIRE2, HLA-E, DNAAF1, ADAMTSL1, PRDX6, MICU2, AOC2, ARL6, SDCBP2, GIMAP2, RASL10A, YARS2, RUNX1T1, CCT3, CHDH, SLC14A1, TMEM156, GLT8D2, S100A9, ITGA10, PARP11, CA9, ARHGAP40, ANKRD45, C11orf21, LCK, CCL22, ZNF610, NUDT13, CLEC4G, LDHC, SLC71A1, FBXW10, ELOVL3, ELP2, IL17REL, GRIA2, KIF26A, HADHB, FUCA2, CD19, TRPC1, SYPL1, AANAT, HMGN4, VWA3B, ESR2, ACTG1, SLC6A14, CILP, LBX2, HAAO, SLC38A7, MSH2, KRTAP3-1, QRFP, GALNT4, PAK5, CRYGS, MRM1, LRRC37A, RAB40A, TAS2R30, ZHX1-C8orf76, KCNA3, CASP14, PCDHGC5, TCN1, FSD1L, ZNF488, PLEKHG7, PREP, TTC14, PODN, LRRC15, ERI2, FBXW10B, PCDHGA1, SLC27A6, SAMD14, MANEAL, STAG3, SELENOI, SCN2B, ERCC2, JAKMIP3, NID1, CHRNA9, CUL7, ADPRH, LGI4, DDX3X, MUC1, ADAMTS7, POMK, BOLA2, CD300E, H2AC12, OTUD7A, PSPN, RAPGEF4, CALML6, RFTN2, VAV1, PDGFRB, LMNA, BCAT1, GNAZ, SPDYE1, TTPA, FKBP10, TEX35, SOX10, PCP2, LBHD2, TMEM210, NOX5, CCT5, MMP11, ZNF782, TIRAP, SLC22A5, TMED2, PDE2A, SEMA3C, MT-CO1, CCDC141, STRIP2, HSPA8, IL1B, SYNPO2L, KCNJ5, CEP131, C1QL4, CD9, ERP29, PLCL1, ADAM20, MYO7A, NIM1K, ANXA9, FOXL2, IZUMO1, RNF224, PROB1, DIRAS1, LUM, MAST1, CARMIL2, HSD17B14, GDPD3, SFRP2, PLGLB1, NPIPB6, CAST, FLG, SYT8, FNDC11, ZNF630, SRSF5, FAM177B, HSPA1A, CES3, SPEF1, HLA-DRB1, GPR3, PPP1R16B, FAM227A, SLC38A5, SCO2, PCDHGB7, FCER1A, IL19, KLHL14, GCGR, B3GALT9, ZC3H12D, CFAP61, HOMER2, CACNA2D3, CAPN3, IFIT2, TMEM233, KCNN1, IL18R1, ENO1, TALDO1, CSNK2A3, HEATR3, TRANK1, ADARB1, FZD8, ZNF407, FUCA1, CST6, TUBA1B, PYGO1, FAM221B, SOWAHA, C17orf113, ANO8, COL9A1, DDIAS, TNFSF8, PEX5L, STXBP4, MS4A4E, EFEMP1, PRELP, DLGAP1, C8orf48, CHN1, TSG101, SYT1, EIF3CL, LMOD3, ZC3H11B, YWHAQ, KLF1, SUMO4, ANXA1, DLL3, RGPD5, CASQ1, NLGN3, LILRB2, TXNRD3, TRO, ZBTB12, AFF3, SPIB, PRAME, TAS2R5, MRC1, TBX15, CCR9, SRMS, FANCA, OR2A7, LAP3, CALR, IGFALS, ANGPTL7, TSPAN7, ZNF699, FBXO15, H2AC4, GAB2, CYP3A5, ST6GALNAC2, HGFAC, SLC12A2, ULBP1, SHE, ZNF554, ATP5F1B, TRIM16, TC2N, ALDH8A1, NDRG2, CD101, TPTEP2-CSNK1E, OR9Q2, RCOR2, NAPRT, LRIT3, TMEM86B, CAPN6, UNC13D, MFSD6L, FPR2, OCM, ITGB1, ARHGEF25, IFIT1, PIGB, FIRRM, FAM78B, ARRDC5, ANKLE1, LIPG, SSC5D, KCNJ2, PHOSPHO1, UCN2, OSBPL6, CTNND2, CALM2, LRRC25, OR51B5, CYP2B6, HOXD10, CYP2U1, KIF6, TIPE2, GRB14, PAK3, SPIC, ANKRD36, SELENBP1, FDXACB1, RBFOX3, SLC10A5, PPIA, PID1, RTL5, NAA20, EIF1, SLC2A5, RSRP1, SEC14L3, SLC23A3, COX4I2, RUSC2, CCSER1, KLK2, FATE1, PAGE2B, ZNF792, TIGD3, PTGR1, WLS, KBTBD6, EPHA6, ODAD4, ITGA1, ITIH3, CHAD, CLCNKB, PLXNC1, CXADR, IL17D, SCP2, ACE2, C19orf44, DTX1, OVCA2, SHISA9, BTBD19, TMEM255B, TAF7L, CORO1B, IGF2BP1, OPRL1, GPR35, GDF7, PTGIS, AKAP19, IL2RA, FBXL13, RIMS3, GSTM1, SPCS2, DDX25, ADGRD1, ANXA7, MFAP5, CYP3A4, ENPP6, ANGPTL1, GJB7, LAMA2, GPR135, ITGA9, NT5E, MYRIP, PLAAT4, ADAMTS8, ZNF70, PEX12, ART3, SLC2A12, CTXN3, ANXA11, ABCC2, HRH2, CCDC30, HNRNPA2B1, CLEC10A, TMEM163, KIAA2012, SHC3, STOML3, SOSTDC1, FLNC, RGPD8, DNAH3, CTSG, PTGER2, CIB3, ARPC3, CYP21A2, ADAMTS6, RGS6, CNTN6, C22orf15, SLC4A8, TM4SF18, ZNF16, PLCL2, PSMB7, ZNF23, HSPA5, LAMA4, SCEL, GNL3L, CNTN4, SQSTM1, ATOH8, XK, SPRY4, CFAP44, TCP11L1, ZNF708, SLC22A15, ZSCAN12, FHOD1, LRRC43, CCDC81, KRT7, ANXA2, ERVMER34-1, GK3, CNTN2, CFAP96, GNA14, CNR1, PCDHA10, ST3GAL6, MTG1, ABCA8, ENTPD7, TMEM140, TBCE, AURKC, GFPT2, SFRP4, ACSM2A, CP, TTC6, FGF22, CKB, HBE1, PLAAT5, COG1, HSP90B1, CLPSL1, ANKRD62, GARIN1B, GCM1, GPR62, CACNA2D2, ABCB5, NOL11, COX6A1, RORB, DHDH, SGPP1, C1orf232, CAPS2, CNTNAP1, ARHGAP8, IL21R, ATP6V0C, ABCA9, HLA-C, PLAG1, CD84, GPR176, CSF1R, DOK3, ATP6V1C2, DYNC1I1, MYO1A, MOGAT1, SEC14L4, RIBC2, C10orf90, SLC47A1, GOLGA8B, CCDC87, NHEJ1, EXO5, PSCA, TMEM131L, GPR146, ACOT1, PRSS55, RCVRN, CLU, CTSS, PIK3AP1, ZUP1, ZNF837, GBP7, LAMA1, FPR1, AMPD1, FOXD2, MSLN, FMN1, TXNIP, GRIA3, EFCAB5, MRPL39, ZNF726, MLANA, TRAPPC5, ZNF713, SYCE1, APOBR, VMP1, RDH11, VCAN, NOMO3, B3GAT2, ADAMTS15, ZNF208

Column: mmc3.xlsx-Table_S2_DEGs-gene
Caption: Multimedia component 3
Genes (1446): KRT13, ZNF331, ARL4D, KRT6A, SPI1, ATP6V1C2, HLA-DQB1, PDLIM3, SDC2, EPSTI1, KLK5, ADGRE2, MFAP4, CXCL14, HLA-DQB2, DYNLT1, CDKN1C, HSP90B1, TMEM47, MUC4, TACC3, ESAM, LUM, FPR1, RECK, CXCL1, FPR3, SLC45A2, TNFSF15, CD33, GJB6, CLDN10, KHDRBS3, IL1RN, FABP3, C1QTNF2, ITGB2, NCCRP1, ADGRG2, BCAS1, C7, SH3BGRL3, MFAP5, PMAIP1, RGCC, TFF1, CD53, SPOCK2, DLL4, INSR, JDP2, HEBP2, CD69, RDH10, MRPL44, S100A8, XCL1, PTK6, LAT2, CBR3, STARD10, S100A6, CD8A, SERPINB5, PTPRC, HAS1, TC2N, KIF20A, LITAF, SOX9, TXN, ZNF385D, GIMAP7, MDK, POU2AF3, COL17A1, PRSS27, TJP3, TMSB10, BRCA2, UBE2T, MARCKSL1, CD2, SERPINB11, SPON1, KLHL4, MIDN, ABCA6, EDN1, SH2D4A, ACKR5, PLTP, PCSK2, TBXAS1, FCER1G, SRPX, GMFG, PHLDB2, HPGD, BTG1, EBF1, ABCA10, GPR146, CALML5, KRT16, LAPTM5, TMEM156, GIMAP8, FXYD1, LTB, MGLL, MGST1, HERPUD1, EZR, KLRB1, JCHAIN, TRIB1, PDZK1IP1, C14orf132, DAPP1, HES5, ABHD11, ARL6IP1, GSN, CENPU, CITED2, RBP1, GPRC5A, DIO2, NTN4, HSPA1A, DUSP2, DTX4, SERF2, NEGR1, AVPI1, C5AR1, COL5A1, C1R, CD300E, TREM1, CCDC12, LRRC8A, DSG1, SPINT2, PSCA, SLFN5, KNSTRN, CIB1, ALDH3A1, VGLL1, PTPRB, MXD3, SRD5A3, CP, TMEM176A, CX3CR1, PDGFRB, GATA2, SEMA3G, DSG3, PRELP, MS4A6A, MRC1, GUCY1A2, TUBB2A, LY6K, KCTD12, TFAP2A, ANGPTL4, CLMP, CPE, ENPP2, HLA-DRB1, ANGPTL1, FA2H, CLSPN, RADIL, PRRX1, KRT12, OVOL1, RHOB, ATAD2, FAM110D, HLA-DMB, MPEG1, TPPP3, ABCA8, TNFRSF13B, RB1, GCNT3, AOX1, GPR34, YPEL3, MMP24OS, FCGR2A, MMRN1, CD79A, H2AJ, DNAI3, SLC20A1, PLAT, MB, CTSG, ELF3, GAS1, ATP10B, GFRA2, SOX18, LDLR, IGFBP4, IRF8, CRYM, CRYAB, NR5A2, CYP26A1, H1-1, SDC1, GPM6A, GRHL3, MXRA8, C6orf132, ODC1, IFT172, GASK1B, CCL14, PLAAT2, CYSLTR2, APOBEC3A, TYRP1, PLD4, IQGAP2, GLRX, MMP9, RAMP3, KRT18, KRT78, CARS1, ARLN, IFIT2, KRT4, TYMS, MSC, MISP, XBP1, COX17, FABP4, HLA-DRA, ASAH1, OXSR1, CEACAM1, MED24, MCM7, ITIH5, MKNK2, CREB3L2, CLEC14A, CA8, MYH14, ZEB2, APCDD1, NHSL3, CLCF1, CD93, TGM2, CNTFR, BIRC5, CYP1B1, CD1C, SLC14A1, SMC4, PAX3, DSC2, DIRAS3, EGR2, DCT, BCAN, MYC, TUBA1C, C1orf116, RGS10, EMP3, TP53I11, ROPN1B, CRB3, S100A11, CCL21, MEF2C, MRPL33, GAPDHS, KLF3, BCAS2, PPDPF, ADIRF, SULT2B1, MGAT4C, VNN2, COL3A1, OLFML3, POU2F3, GLIPR1, SOX10, SOX4, PDGFRL, VSIG2, SPRR3, GDF15, KRT14, ANXA3, DPYSL2, NOXO1, TUBB, MX1, AQP5, SPRY1, IFI30, HES1, FILIP1L, PHF19, CD68, DSP, CRACR2B, TICAM1, GCHFR, GAL, PGM5, WARS1, ARHGAP29, KPNA2, BSPRY, ALOX5, KCNE3, SLC34A2, LRRN4CL, LY6D, SPARC, IL7R, LMO4, HSPA1B, CCL17, SELENBP1, GPX3, FGFBP1, ADGRA2, STC1, DYRK2, RGS16, THBD, TNFAIP2, PHACTR1, GJA1, ASPG, DERL3, HSBP1L1, FGF7, NXPE3, CD70, ABCA9, EZH2, ADAMTS5, VWF, RAB25, RETN, GRHL1, PRR13, BCL2A1, PCDH17, TMPRSS4, SMAGP, CLDN11, PITX1, COTL1, FAM107A, SFRP4, HLA-DQA1, RGS1, HLA-DMA, GLUL, PIM1, CTSZ, GYPC, NKX3-1, TSPAN3, CXCL2, PDE4B, SUCNR1, CLDN4, PLXNC1, CENPW, MS4A1, FEN1, PLAU, ADH1B, COL4A1, LYN, MT2A, PTTG1, LYPD3, IGSF6, TWIST2, CMA1, MYB, DHCR24, TPSAB1, EFEMP1, ITGA11, FCER1A, MS4A2, BAALC, HMGN2, CLEC12A, PLPP3, LBH, SPRR1B, PRSS23, SPAG4, LAYN, PDGFRA, POLR2J3, FABP7, HTRA3, TAMALIN, HRCT1, NR4A1, TGFBR2, OSM, TENT5C, WFDC2, IL5RA, GPM6B, SMC2, NHERF1, GABRP, SCG3, ARHGEF15, ART4, PTPRE, IL4I1, RUNX1T1, BID, CAVIN2, PKIB, FST, BCL3, CYP4B1, TMEM176B, CGREF1, CLU, CTNNAL1, NTS, PLA2G2A, SERPINA1, TP53INP1, MLPH, ADAP2, DNAJB9, TNNT3, ISG15, ABI3BP, KIF20B, RAC1, CPXM2, CDKN1A, VCAN, APOBEC3B, TEK, IGFBP6, C3AR1, PIGR, ID3, ICAM1, PI16, THBS2, CLDN5, BIRC3, STAB1, IFI27, GZMM, PLPP2, NTRK3, DKK2, B3GALT5, IGFBP5, FSTL1, MMP7, UQCR10, LY9, HES2, LIMS2, ERBB2, NNMT, CLEC12B, PTGR1, SULF1, ISM1, FCGR2B, SDF2L1, PRDM1, MMP2, STPG1, CLIC3, FXYD6, SPARCL1, SCIN, MT1G, KIT, PENK, DHRS9, S100A2, KDM6B, GEM, SERPINB1, HSPG2, TIGIT, FLNC, THSD7A, CMTM2, MDM2, CD247, SERPINB9, STX11, CCL2, CYTIP, GFPT2, TRAF4, CD14, AREG, VTCN1, TM4SF1, DBI, INAVA, CD3E, FGFBP2, VPREB3, TMSB15A, SPCS3, TNFSF18, BGN, FRAT2, PHLDA1, CXCL8, CTSW, GPX2, HOMER2, C1orf54, SLIT3, METRNL, COX14, GJA5, C1QTNF3, IGSF21, POSTN, RAD51AP1, EMILIN2, TSPAN13, IFIT1, THBS1, LGMN, ADAMTSL4, CCL28, CD86, MYD88, CFP, HES4, GNLY, GADD45B, CD82, DLC1, UBL5, PEG10, FZD4, NRP2, CTTNBP2, IFIT3, FN1, GIMAP4, LYVE1, SMIM22, NUDT8, TBX2, CCK, PIMREG, FAM3B, TWIST1, COLEC12, TCIM, PLPP1, SLPI, PPL, CD37, IL3RA, HSPB1, SSR4, KYNU, CD52, SLC40A1, MCTP1, MBOAT2, HELLS, GIMAP1, CLDN3, FOXA3, HPGDS, SLC26A2, CDC42EP5, ADA2, CARHSP1, FAP, PDLIM2, RNF145, LCK, VMO1, CCDC6, TNXB, RACGAP1, CD248, HSD11B1, ANXA1, SLC2A3, ANGPTL7, A2M, KLK11, TMC5, VSIG4, MUC16, DCN, BATF3, ANG, RHOBTB3, SCARA5, FMO1, ZNF750, RAPGEFL1, COL6A2, ITM2A, FMN1, ACY3, KLF2, ARF6, VPS37B, CLEC4F, HOPX, SDC4, CLCA4, AKAP19, CD79B, SLAMF8, METTL21A, CDKN2B, ANKRD37, HLA-DQA2, PDLIM5, B3GNT5, MUC21, SLC25A23, NHERF2, NRARP, HEG1, PAM, RAB27B, PRC1, DNAJC10, CTHRC1, TNFRSF1B, LEF1, APOLD1, SYTL2, TMEM219, NOSTRIN, TK1, CDK1, S100B, KANK3, TMEM45A, OMD, TYR, ADH1C, HMGB2, PLAAT4, DPEP1, SYT7, HBEGF, SERP1, LDB2, NKG7, RYR2, SDCBP2, AKAP12, CAVIN3, TMEM125, RAMP2, ZFP36L1, CD207, GSTP1, C1S, GBP3, COL8A1, C1QB, LILRB2, RASSF4, TACSTD2, CDCA8, IL1B, P2RY14, OTULINL, PALMD, PITX2, WNT2B, MYL9, UPK1B, COL14A1, TPM2, TMEM54, B2M, SEL1L, DEGS2, ZBTB20, CCND1, LZTS1, SYT8, SSC5D, SCGB2A1, COX7A2, GALNT6, RGS2, ADAMTS1, DUOXA2, FLT1, MMRN2, TMEM106C, CD38, SFN, CTSC, DAPL1, KLRD1, MUC1, PRF1, PLA2G2D, MS4A4A, ABCC4, A4GALT, PHLDA2, ANKRD36C, EDN2, NR4A3, CXCL16, CD3G, SOX17, JAM2, SERPING1, IL2RB, NRN1, TMEM40, PSRC1, IRAG2, VASH1, HOXB2, PLP1, FYB1, SLC25A25, SMIM5, NCALD, CDC42EP3, C5AR2, PTHLH, ITGBL1, SLC31A2, OAS1, CLINT1, CLEC10A, CES1, COX7A1, EMCN, PLAC8, MCM3, DDIT4, CCN2, CRABP2, ADGRD1, TESC, HCAR3, SCGB3A1, KLRC1, SEMA3D, GLTP, EGR3, IRF4, DDR2, ST3GAL4, INSIG1, CCL3L1, STXBP5, MATK, CENPK, RBP7, LEPR, CD34, AGR2, TREM2, H2AZ1, RAB5IF, RAB11FIP1, ALDH1A3, F10, PRDX4, CENPM, RNASE6, LILRA5, CSF3R, TGFBI, JSRP1, MT1X, ZBED11, RGS18, COX5B, PTPN5, COL6A3, TCF4, CEACAM6, GOLM1, PLEKHO1, SGO2, EMP1, TPSB2, GPR65, MAD2L1, TFPI, ADGRL4, TMEM141, SIT1, DIPK1C, S100A7, DLL1, CD7, CD48, HDC, MALL, MEDAG, CKLF, CREB3L1, AQP9, SACK1A, CLEC3B, COL15A1, CLEC5A, MEOX2, TM6SF1, GZMB, NR2F1, ALDH1A1, VAMP5, GAS7, TMEM238, TENT5B, GUCY1A1, LY6E, LMCD1, HMOX1, GGT6, KLK12, E2F8, CPQ, PREX2, LGALS9, KRT81, NRP1, EPHA2, PCOLCE, CLEC4E, CCND2, CALML3, PKP1, VAMP8, EGLN3, FCGR3B, APOC1, GJB4, ANGPTL5, CYB5A, DPT, TIE1, TAGLN, CHRDL1, MSMB, S100A10, IL32, SEMA3A, LXN, SCEL, HLA-DPB1, CCDC80, IVL, MAB21L1, TM7SF2, C1QC, CAVIN1, ZG16B, CXCL17, APOD, SLC16A4, CPVL, REM1, ISG20, SLC6A14, TNFRSF17, ROBO4, C11orf96, TFPI2, GGT5, CHMP1B, KLRG1, COL4A2, CD300A, FAM3D, GRK5, SAA1, SNCG, NOTCH2, NQO1, DOCK2, ST6GALNAC1, MNDA, CRISPLD2, KRT7, IGF1, SELENOW, PTX3, RRAD, CDH19, FGR, THBS4, SOD2, PLAUR, TRIM36, TFAP2B, MCOLN3, SLC8A1, SLC26A4, CDO1, AEBP1, NCF1, MAP3K8, CKS2, PGCKA1, SMPD3, SNCA, KIF21A, SLC60A1, STEAP4, SAMHD1, BRCA1, HOXD8, PLEK, SCNN1A, RNF39, SDS, CHPT1, DOK2, LARP6, PLA2G7, KRT17, SKA3, RELN, SEMA3E, XCL2, TNF, MLANA, SIGLEC10, KIF4A, OASL, MMP1, RCAN1, KCNMA1, CITED4, ADGRV1, KRT10, GBP1, BIK, ADM, IFI6, ANGPT2, ERBB3, SLC12A2, MIEN1, AIF1L, SPIB, CDKN2AIP, GZMA, ROPN1, TFEC, NECTIN1, MAFB, CSRP2, CD74, NOS2, NUCB2, GPR82, BAG1, DENND2C, MMEL1, TSTD1, LST1, CPA3, SPRR2A, ANK2, CD27, FCGBP, RAC2, LCP2, LGALS2, IFI44L, CEACAM5, IL10, GNG4, CORO1A, CYP3A5, FABP6, TMPRSS2, CCL5, H2AX, SLC35C1, TIMP3, MITF, CEACAM7, GALNT7, SERPINB2, COL6A1, CXCR4, C1orf210, ABCC9, ERN2, SEMA3C, THEMIS2, CRHBP, RND3, CXCL12, CD36, MX2, CTSB, GPR183, SLCO2B1, THSD4, SPNS2, CD163, COL1A1, QSOX1, ISLR, FBLN5, SCCPDH, PPM1K, CFD, MAFF, KDELR3, NCR3, CLDN23, ITPKC, C1orf162, SRGN, GADD45A, CTSS, JUP, ZNF683, VIM, NUAK2, BAMBI, PTTG1IP, IL1R1, SLCO2A1, PDE2A, CTNND1, CCR10, FOXL2, LIPH, BANK1, DLK2, PPP1R14A, AKR1C2, NPDC1, ID1, WNK2, LGI3, ALCAM, CXXC5, LGALSL, CRIP2, CRTAC1, RNASE1, CD55, GFPT1, GGH, PCNA, DPEP3, CAV1, MMP10, ORC6, STMN1, CLCA2, GPC6, FGGY, CFH, TYROBP, CAPS, PLAAT3, IRF1, MGP, CLDN7, HSPA6, NES, LRRC26, PLVAP, TACC2, SYT10, ENC1, PROX1, AIF1, FCGR3A, MARCO, PRRX2, GJB2, VEGFA, DUSP5, CALCRL, KCNE4, KRT19, EGFL7, RHOV, GJB3, LHFPL6, CH25H, NICOL1, BBLN, NCOR2, P2RY13, ARHGAP11A, ALX1, TNFAIP3, PLAC9, KRT23, TUBA1A, ALOX5AP, TRIM16, TMSB4X, ENHO, RARRES1, SERPINE2, LGALS3, GREM2, CKAP2, LIFR, MZB1, NTM, PRCP, GZMH, LGALS1, SAT1, XG, LYPD2, IKBKE, MAL, EDNRB, LCN2, CDH5, OLFML1, LAIR1, MRC2, FAM167B, C1QTNF7, CCL4, MUC5AC, MT1M, COL1A2, BATF, KLRC2, SLC27A5, PODN, GADD45G, HLA-DPA1, GAP43, GALNT15, CYBB, HCLS1, AGR3, AFDN, CENPH, FBLN2, EFHD2, EPCAM, MACC1, LAMA4, COXFA4L3, CCL4L2, ADGRF1, FRZB, RBM47, BARX2, LCP1, ASRGL1, IGFBP3, SYNGR2, PAMR1, GMNN, GAPT, MUC15, FOLR2, VSIG10L2, PTN, TSPAN7, AKR1C1, FBP1, CALD1, OLFM1, FBLN1, TIMP2, ACKR1, MT-CO2, RHCG, MATN4, DUOX2, FOXQ1, CSTB, ARL4C, ITM2C, KCNK6, SVIP, RUNX3, AP1S2, FTH1, CSF1R, ELN, ENTPD1, FUT2, IGFBP7, MAL2, S100A14, MS4A7, ZFAND5, VCAM1, EVI2B, NOTCH3, PCOLCE2, ITGAX, RCAN2, H4C3, COL12A1, HES6, F3, QPCT, NMB, PECAM1, TMEM100, NIBAN1, COL5A2, GZMK, FABP5, CADM3, BRI3, PIP, AGPAT2, PCLAF, ACKR3, DUSP4, TNFRSF4, RGS13, CCN1, DEFB1, PKDCC, TMA7, S100A4, CXCL13, GLT8D2, PPP1R14C, CST7, MYCT1, SPINK5, FOSL1, LMO7, BCAT1, EPS8L1, AQP1, HMGB3, CTSK, IRF7, HAVCR2, UCP2, CRIP1, CKS1B, SELP, CD1E, CFTR, SAMSN1, ZFHX4, EMP2, TSPAN1, SELE, MEI1, TMEM88, PTGS2, BST2, IER3, FGL2, POU2AF1, ZWINT, FKBP11, LRIF1, ERICH5, ZFAND2A, TUBA1B, KLF6, IGSF10, JAML, SCN3A, ANGPTL2, GIPC1, LIPE, PI3, SYNE1, ZNF593, TAF9, TRNP1, RAP2B, NCAM1, PTGER2, SELENOK, NECTIN4, TM4SF18, UBE2S, CLEC9A, LOXL1, LYZ, ECSCR, BHLHE40, TNFAIP6, TFF3, CSTA, CFLAR, S100A12, TNFSF13B, B4GALT5, COXFA4L2, GMPR, SPTSSB, FRMD4A, NDRG2, CST3, ABCB1, OLR1, CAPN5, SCN2A, NPW, HS3ST1, AKR1C3, C3, TUBB2B, RARRES2, PODXL, CCNB1, TSPAN14, EDEM3, IDO1, S100A9, CYBA, RAB30, PRSS22, MAP1B, KIR2DL4, ZBP1, RASD1, OGN, SEC11C, MME, KRT8, PTGER4, PLXNB2, CDC42EP2, LY86, CTSV, ABI3, FFAR2, SLC44A4, EFHD1, LMO2, AQP3, KRT15, SOX7, SPOCK1, ENG, F13A1, CD83, MSR1, TGFBR3, DIPK2B, BASP1, GSTM5, CD3D, PTGDS, KIFC1, TMEM184A, DAB2, PMP22, SLC4A4, CAMK2N1, LILRB4, CDKN2A, CXCL10, UCHL1, DTYMK, YWHAH, SOD3, RORB, GNG11, TF, CCL3, ECM1, CAPN3, KDR, CD1D, PMEL, MAGED1, NR4A2, G0S2, TRIM2, SLC24A5, A2ML1, CRTAM, C1QA, TASL, OLFML2B, CD8B, FOSL2, H1-2, GPR143, MSLN, MGARP, C2CD4B, NEBL, PTP4A3, FBN1, NTRK2, S100P, HCST, SYNM, APOE, CENPE, TRPM1, C12orf75, DNASE1L3
